Paper: PMC9891357
Gene lists read by software from the paper's tables and supplementary files (Rummagene). Names were converted to human gene symbols, whatever the organism studied; row order is not kept.

Column: mct-22-0409_supplementary_tables_suppst1-7.xlsx-S4_summary_of_436_hits-DMSO_vs_50nM
Caption: Supplementary Tables S1-S7  Click here for additional data file
Genes (169): ABCE1 ACADSB ACLY ADORA1 AGO3 AIG1 ARFRP1 ARIH1 ATL3 ATP6V0D1 ATXN10 BACC1 BOLA2B CCNH CDC27 CENPK CGB7 CHCHD5 CHEK1 CHMP6 CHTF8 CIAO2B CIAO3 CLEC4G CNOT11 COG4 COPS4 CSE1L CT45A3 DAD1 DARS1 DBR1 DDX1 DDX10 DDX20 DHFR DHPS DIS3 DNAJA3 DNAJC8 DOK1 DPH1 E2F7 ECT2 EIF3E EIF4G1 ELOC EMSY FAAP24 G6PD GINS2 GMPPB GOLGA8R GPBP1L1 GTF2H1 H3C13 HAUS1 HDAC2 HTRA2 IKBKG INPP5J INTS11 KPNA2 LARS1 LAS1L LENG1 MBTPS1 MCM7 MEAF6 MIS18A MRPL13 MRPL55 MRPS18B MYC NAA15 NBPF15 NOPCHAP1 NSMCE3 NUBP2 NUDT21 NUTF2 OGFR OPA1 PARP1 PCNA PELI1 PELO PES1 PIH1D1 PITPNM3 PMPCB POLR2J POLR2L POLR3H POLR3K POP7 PPIAL4E PPIL4 PPP2R1A PPP6C PRIM1 PRKAG3 PROB1 PRSS57 PSMA1 PSMA5 PSMA6 PSMB4 PSMB7 PSMC4 PSMC5 PSMG3 RASSF1 RPL10 RPL17-C18orf32 RPL19 RPL21 RPL27 RPL32 RPL37A RPL7L1 RPRD1B RPS11 RPS13 RPS20 RPS6 RRS1 RSL24D1 RTF2 RUVBL1 SDHC SKA2 SLC71A2 SLCO5A1 SNRPC SNRPD3 SOD2 SPTBN2 SRP19 SRSF3 SSU72 SURF2 SYS1 THOC5 TIAL1 TICRR TOP2A TRAPPC5 TRIP4 TSC22D2 TSG101 UBE2A UBE2K UNC119B UPF2 UROD USO1 USP37 USP7 VARS1 VRK1 WDR43 WDR46 WDR77 XAB2 XPO1 YARS1 ZDHHC1 ZNF207

Column: mct-22-0409_supplementary_tables_suppst1-7.xlsx-S4_summary_of_436_hits-Unnamed_1
Caption: Supplementary Tables S1-S7  Click here for additional data file
Genes (38): AJUBA ARF1 CCDC22 CHMP4C CREBBP DARS2 E2F7 EGLN1 ELMO2 FBXO11 GOLGA2 GRB2 IMPG2 KPNA2 KRTAP10-12 MBTPS2 MED17 MLH1 MYOM3 NFE2L1 OGFR OR5B2 PHF23 PPP1CA PTDSS1 RAD18 RFWD3 RNF168 SERAC1 STRAP UBE2A UBE2K UBE2R2 ULK4 USP9X WBP11 WDR86 ZFTRAF1

Column: mct-22-0409_supplementary_tables_suppst1-7.xlsx-S4_summary_of_436_hits-DMSO_vs_200nM
Caption: Supplementary Tables S1-S7  Click here for additional data file
Genes (198): ACTRT3 ALG2 ANAPC5 ANKLE2 AP1G2 AR ASCL3 ATP6V0C ATP6V1B2 AZIN2 BACC1 BLM BTF3 BUB3 C11orf21 C1D CA12 CDC7 CENPK CERS3 CGB8 CHERP CHTOP CIAO1 CLTC COG4 COMMD8 COPA COPS2 COPS4 CPSF6 CRYZ CTR9 CUL2 CYB5B DBF4B DCPS DDX24 DDX56 DLG5 DPAGT1 DSC1 EEF2 EFR3B EIF3D EIF6 ELOB EXTL3 FAAP24 FAM234A FAM89B FIGNL1 FOS G6PD GINS1 GNL3L GOLGA6L1 GOLGA8J GPN1 GPN2 GTF2H1 H2AC20 HINFP HSPA5 HSPA9 IARS1 IER3IP1 INTS1 JCAD KIAA1143 KLF13 KLHDC8B KPNA2 LARS1 LUC7L2 MAD2L1 MBTPS1 MCM3 MCM5 MCM7 MFN2 MIS12 MTRFR NAA10 NAA25 NAA50 NAP1L5 NDC1 NDC80 NDOR1 NDUFA2 NFKBIE NHP2 NIFK NMT1 NPIPA2 NUDT21 NUF2 NUP133 NUP88 OGFR PAN2 PARN PARP1 PAXBP1 PCNA PELP1 PGM3 PHB1 PIGY PKLR PMPCB POLE2 POLR1C POLR2I POLR2J POLR2L POLR3H POLR3K POTEI PPIAL4C PRC1 PRMT1 PRRG1 PSMA4 PSMA6 PSMB7 PSMD11 PSMD12 PSMG3 PTPN11 PWP1 PWP2 RABGGTB RAD18 RBMX RFC5 RNF138 RPA1 RPL10A RPL11 RPL12 RPL13 RPL14 RPL17-C18orf32 RPL19 RPL27 RPL36 RPL38 RPN1 RPTOR RRN3 SF3A1 SFSWAP SIN3A SKA2 SMC2 SMC3 SMC5 SMU1 SNRPA1 SNRPD1 SPC24 SRRM2 SRSF2 SULT1A4 TAGLN3 TANGO6 TBC1D3H TDRD10 TELO2 TFRC TIAL1 TIMM10 TIMM50 TMEM178A TSR2 TTBK2 TYMS UBA1 UBA3 UBE2A UBE2I UBE2K UBE2T UBL5 UPF1 USP17L28 USP7 UTP3 VMP1 VPS25 WARS2 WDR25 WDR43 XPO1 YARS1 ZNHIT2

Column: mct-22-0409_supplementary_tables_suppst1-7.xlsx-S4_summary_of_436_hits-Unnamed_3
Caption: Supplementary Tables S1-S7  Click here for additional data file
Genes (85): ACTR5 ADAT3 ARID1A ATIC AUP1 BRD1 C1QBP CCDC170 CCNC CD101 CERS3 CNOT4 COA1 COL20A1 CREBBP DARS2 DOCK5 E2F7 ELMO2 FAF1 FAM234A FBXL18 GPI GPR157 GRB2 GTPBP10 GTPBP6 HNRNPF IQSEC2 KCTD16 KPNA2 LARP1 MAMDC2 MARK2 MBTPS2 MED12 MED13 MED19 MRPL58 MTSS1 NARS2 NEURL4 NFE2L2 NKRF PARP1 PHF23 PLK4 POLG2 POLR2I PPM1G PRKRIP1 PTDSS1 PTPN11 PTPN14 RAB5C RAD18 RFWD3 RNF138 SCAMP5 SCGB1A1 SCO2 SEC31A SEC62 SGSM2 SLC22A25 SMARCA5 SNX20 SREBF2 STIL STK11 SUCLG1 TCF12 TMEM9 TRIP12 TTC14 UBE2A UBE2K UBE2R2 USP9X VEGFC WARS2 WBP11 WWTR1 XPO6 ZFAND5
